Gene lists read by software from the paper's tables and supplementary files (Rummagene). Names were converted to human gene symbols, whatever the organism studied; row order is not kept.

Genes (1233): A2ML1, AADAC, AARS1, ABCD3, ABCE1, ABCF1, ABHD14B, ABHD16A, ABI1, ACAD9, ACADVL, ACAT1, ACAT2, ACER1, ACLY, ACOX1, ACOX3, ACP3, ACP7, ACTB, ACTC1, ACTG1, ACTL6A, ACTN1, ACTN2, ACTN4, ACTR1A, ACTR2, ACTR3, ADAR, ADH5, ADK, AGA, AHCY, AHCYL2, AHNAK, AIFM1, AIMP1, AIMP2, AK1, AKR1A1, AKR1B10, ALAD, ALDH1A1, ALDH1B1, ALDH2, ALDH3A1, ALDH3A2, ALDH7A1, ALDH9A1, ALDOA, ALDOC, ALOX12B, ALYREF, ANO10, ANXA1, ANXA11, ANXA2, ANXA3, ANXA4, ANXA7, ANXA8L1, ANXA9, AP1B1, AP1G1, AP1M1, AP1M2, AP2A1, AP2B1, AP2M1, APEH, APMAP, APOA1, APRT, ARCN1, ARF3, ARF4, ARG1, ARHGAP1, ARHGDIA, ARL1, ARL8B, ARMCX3, ARPC1A, ARPC1B, ARPC2, ARPC3, ARPC4, ARSF, ART4, ASAH1, ASPRV1, ASS1, ATAD3B, ATIC, ATP13A1, ATP1B1, ATP2A2, ATP5F1A, ATP5F1B, ATP5F1C, ATP5PB, ATP5PD, ATP5PO, ATP6V0A1, ATP6V0D1, ATP6V1A, ATP6V1B1, ATP6V1B2, ATP6V1D, ATP6V1E1, ATP6V1G1, ATP6V1H, ATXN2L, AZGP1, BAIAP2, BBOX1, BCAP31, BCAS2, BCLAF1, BDH2, BLMH, BLVRB, BOP1, BPNT1, BUB3, BYSL, BZW1, BZW2, C3, CACNG6, CAD, CALM1, CALML3, CALML5, CALR, CAMK2D, CAND1, CANX, CAP1, CAPG, CAPN1, CAPNS1, CAPNS2, CAPRIN1, CAPZA1, CAPZA2, CAPZB, CARD18, CARS1, CASP14, CBR1, CCAR2, CCDC47, CCDC88C, CCT2, CCT3, CCT4, CCT5, CCT6A, CCT7, CCT8, CD207, CD2BP2, CDC37, CDC42, CDC42BPB, CDC5L, CDH1, CDSN, CFL1, CGN, CHCHD3, CHD3, CHI3L2, CHLSN, CHMP1A, CHMP1B, CHMP2A, CHP1, CHTOP, CISD2, CKAP4, CKMT1A, CLIC1, CLIC3, CLPTM1L, CLTB, CLTC, CMAS, CMPK1, CNDP2, CNP, COPA, COPB1, COPB2, COPG1, COPS6, CORO1B, CORO1C, CPA4, CPM, CPNE1, CPNE3, CPSF6, CPSF7, CPT1A, CRABP2, CRBN, CREG1, CRIP2, CRYAB, CRYBG1, CS, CSDE1, CSNK1A1, CSNK1D, CSNK2B, CST6, CSTA, CSTB, CTNNA1, CTNNB1, CTNND1, CTSA, CTSB, CTSC, CTSH, CTTN, CUL3, CYB5R1, CYB5R2, CYB5R3, CYFIP1, CYP1B1, CYP4F22, DAD1, DAP3, DARS1, DBI, DCD, DCTN1, DCTN2, DCXR, DDAH2, DDB1, DDOST, DDX1, DDX17, DDX21, DDX23, DDX39A, DDX39B, DDX3X, DDX42, DDX46, DDX47, DDX5, DDX6, DECR1, DERL1, DHCR24, DHCR7, DHRS7B, DHX15, DHX30, DHX9, DIP2B, DLD, DNAJA1, DNAJB1, DNAJB11, DNAJB6, DNAJC8, DNASE1L2, DNM2, DPF2, DPP7, DRG1, DSC1, DSC2, DSC3, DSG1, DSP, DSTN, DTD1, DUSP14, DYNC1H1, DYNC1I2, DYNC1LI2, DYNLRB1, EBNA1BP2, ECH1, ECHDC1, ECHS1, ECM1, EDF1, EEF1A2, EEF1B2, EEF1D, EEF1E1, EEF1G, EEF2, EFHD2, EFTUD2, EHD1, EHD4, EIF2A, EIF2B1, EIF2S1, EIF2S2, EIF2S3, EIF3A, EIF3B, EIF3D, EIF3E, EIF3F, EIF3I, EIF3K, EIF3L, EIF4A1, EIF4A3, EIF4E, EIF4G1, EIF4H, EIF5A, EIF6, ELAVL1, ELOB, ELOVL4, ELOVL7, EMC1, EMC2, EMC3, EMC6, EMC7, EMC8, EMD, EMG1, EML2, EML4, ENDOU, ENO1, EPHX2, EPPK1, EPRS1, ERAP1, ERG28, ERH, ERLIN1, ERLIN2, ERMP1, ERO1A, ERP44, ESRP1, ESYT2, ETF1, EVPL, EWSR1, EXOC2, EXOC3, EXOSC3, EZR, FABP5, FAF2, FAHD1, FARSA, FARSB, FASN, FASTKD3, FASTKD4, FAU, FBF1, FBL, FCHSD1, FDPS, FEN1, FH, FHL2, FKBP3, FKBP4, FKBP8, FLG, FLG2, FLII, FLNA, FLNB, FLOT1, FLOT2, FMR1, FN1, FNTB, FSCN1, FTSJ3, FUBP1, FUBP3, FUS, FUT8, FXR1, G3BP1, G6PD, GAA, GALK1, GALNT18, GAN, GANAB, GAPDH, GAR1, GAREM1, GARS1, GBA1, GBP1, GCN1, GDA, GDI2, GDPD3, GET4, GFUS, GGCT, GGH, GHITM, GK3, GLG1, GLO1, GLOD4, GLTP, GLUD1, GLUL, GM2A, GMPPA, GMPPB, GNAS, GNB2, GNL3, GNPDA1, GOT1, GOT2, GPI, GPRC5A, GPT, GPX3, GRHPR, GRWD1, GSDMA, GSDMC, GSS, GSTK1, GSTM3, GSTO1, GTF2I, GTPBP4, GUK1, GYG1, H1-3, H1-5, H2AC11, H2BC11, H2BC18, H3C15, H4C1, H6PD, HACD2, HACD3, HADHA, HADHB, HAL, HDAC1, HDLBP, HEATR6, HEBP2, HELZ, HEPHL1, HEXB, HIP1R, HKDC1, HLA-B, HM13, HMGCS1, HMOX1, HNRNPA0, HNRNPA1, HNRNPA2B1, HNRNPA3, HNRNPC, HNRNPD, HNRNPDL, HNRNPF, HNRNPH1, HNRNPH2, HNRNPH3, HNRNPK, HNRNPL, HNRNPLL, HNRNPM, HNRNPU, HNRNPUL1, HNRNPUL2, HP, HPGD, HPRT1, HPSE, HRG, HRNR, HSD17B10, HSD17B12, HSD17B4, HSDL1, HSP90AA1, HSP90AB1, HSP90B1, HSPA1A, HSPA2, HSPA4, HSPA4L, HSPA5, HSPA8, HSPA9, HSPB1, HSPD1, HSPE1, IARS1, IDE, IDH1, IDH2, IDH3B, IGHMBP2, IL18, IL1RN, IL36G, IL36RN, ILF2, ILF3, IMMT, IMPA2, IMPDH2, INPP1, IPO4, IQGAP1, IRF2BP2, IST1, JUP, KARS1, KCTD17, KCTD5, KDM1A, KEAP1, KHDRBS1, KHSRP, KIF11, KIF5B, KLK10, KLK13, KLK14, KLK5, KLK6, KLK7, KLK9, KPNA2, KPNA3, KPNB1, KRT1, KRT13, KRT14, KRT15, KRT16, KRT17, KRT18, KRT19, KRT2, KRT23, KRT3, KRT5, KRT6A, KRT6B, KRT6C, KRT7, KRT75, KRT76, KRT78, KRT8, KRT80, KTN1, LACTB, LACTB2, LAMP1, LAMP2, LANCL1, LAP3, LARP1, LASP1, LCN2, LDHA, LGALS3, LGALS3BP, LGALS7, LGALSL, LMAN1, LMAN2, LMNA, LMNB1, LMNB2, LPCAT1, LPCAT3, LRBA, LRG1, LRPPRC, LRRC47, LRRC59, LSM12, LSM4, LTA4H, LUC7L2, LY6D, LY6G6C, LYPD5, LYPLA1, LYPLA2, MAB21L4, MACF1, MACROH2A1, MAGT1, MAP4, MAPK1, MAPK3, MAT2A, MATR3, MBNL1, MBOAT7, MCM3, MCM3AP, MDH1, MDH2, ME1, MEMO1, MIF, MOGS, MPST, MRI1, MRPL16, MRPL9, MRPS22, MRPS23, MRPS26, MRPS27, MRPS34, MRPS7, MSN, MTAP, MTHFD1, MVP, MYG1, MYH14, MYH9, MYL12B, MYL6, MYO1B, MYO1C, MYO5C, MYO6, MYOF, NACA, NAGK, NAMPT, NAP1L4, NAPA, NAPRT, NARS1, NAXE, NCCRP1, NCLN, NDRG2, NDUFA10, NDUFB9, NDUFS1, NDUFS3, NDUFS8, NDUFV1, NEU2, NHERF1, NIBAN2, NIPSNAP1, NIPSNAP2, NIT2, NME2, NMT1, NONO, NOP14, NOP16, NOP2, NOP56, NOP58, NPEPPS, NPM1, NPM3, NSF, NSUN5, NT5C, NT5C3A, NUCLEOLIN, NUDT16L1, NUDT21, NUDT5, ODR4, OTUB1, OXSR1, P4HA1, P4HA2, P4HB, PA2G4, PABPC1, PABPC4, PABPN1, PACSIN2, PAFAH1B1, PAFAH1B2, PAICS, PARK7, PARP4, PAWR, PAXX, PCBP1, PCBP2, PCMT1, PCMTD2, PCNA, PCYOX1, PCYT1A, PDAP1, PDCD10, PDCD6IP, PDIA3, PDIA4, PDIA6, PDLIM5, PEBP1, PEPD, PES1, PEX11B, PFKFB2, PFKFB3, PFKM, PFKP, PFN1, PGAM1, PGAM2, PGAM5, PGD, PGK1, PGLS, PGM2, PHB1, PHB2, PHGDH, PI4K2A, PICALM, PIGS, PITPNA, PKM, PKP1, PKP3, PLA2G4B, PLA2G4D, PLBD1, PLCD1, PLD3, PLEC, PLP2, PLS3, PMVK, PNP, PNPT1, POF1B, POLD1, POLR1C, POLR2E, POR, PPA1, PPIB, PPIC, PPL, PPM1B, PPM1G, PPP1CA, PPP1CB, PPP1R7, PPP2CA, PPP2R1A, PPP2R2D, PPT1, PRCP, PRDX2, PRDX4, PRDX6, PREP, PRKAR2A, PRKDC, PRKRA, PRMT1, PRMT5, PRPF19, PRPF3, PRPF40A, PRPF6, PRPF8, PRRC1, PRSS3, PRXL2A, PSMA1, PSMA2, PSMA3, PSMA4, PSMA5, PSMA6, PSMA7, PSMA8, PSMB1, PSMB10, PSMB2, PSMB3, PSMB4, PSMB5, PSMB6, PSMB7, PSMB8, PSMB9, PSMC1, PSMC2, PSMC3, PSMC4, PSMC6, PSMD1, PSMD10, PSMD11, PSMD12, PSMD13, PSMD14, PSMD2, PSMD3, PSMD7, PSMD8, PSME1, PSME2, PSMG1, PSPH, PTBP1, PTBP2, PTBP3, PTCD3, PTGS1, PUF60, PURB, PYCARD, PYCR3, PYGB, QARS1, QDPR, QKI, QSOX1, RAB10, RAB11B, RAB13, RAB14, RAB15, RAB18, RAB1A, RAB1B, RAB21, RAB25, RAB27B, RAB2A, RAB32, RAB35, RAB3D, RAB5A, RAB5B, RAB5C, RAB6A, RAB7A, RAB8A, RAC1, RACK1, RAD23B, RALA, RALY, RAN, RAP1B, RAPGEF4, RARS1, RBBP7, RBM10, RBM14, RBM28, RBMX, RBMXL3, RCC1, RCC2, RDH12, RER1, REXO2, RFC1, RHOC, RNASE7, RNF121, RNH1, RO60, RPA2, RPA3, RPL10, RPL10A, RPL11, RPL12, RPL13, RPL13A, RPL14, RPL15, RPL17, RPL18, RPL18A, RPL19, RPL21, RPL22, RPL23, RPL23A, RPL24, RPL26, RPL27, RPL27A, RPL29, RPL3, RPL31, RPL34, RPL35, RPL36, RPL37A, RPL4, RPL6, RPL7, RPL7A, RPL7L1, RPL8, RPL9, RPLP0, RPN1, RPN2, RPP30, RPS10, RPS11, RPS13, RPS14, RPS15A, RPS16, RPS18, RPS19, RPS2, RPS21, RPS24, RPS25, RPS26, RPS28, RPS3, RPS3A, RPS4X, RPS5, RPS6, RPS7, RPS8, RPS9, RPSA, RPSA2, RRBP1, RSL1D1, RTCA, RTCB, RTN3, RTN4, RTRAF, RUVBL1, RUVBL2, S100A11, S100A14, S100A7, S100A8, S100A9, SACK1H, SACM1L, SAFB2, SAR1A, SARS1, SBSN, SCARB2, SCCPDH, SCEL, SCFD1, SCPEP1, SDCBP2, SDR16C5, SDR9C7, SEC22B, SEC23A, SEC24C, SEC31A, SEC61A1, SEC61B, SEC62, SELENBP1, SEPTIN2, SEPTIN8, SEPTIN9, SERBP1, SERPINA1, SERPINA12, SERPINA3, SERPINB1, SERPINB12, SERPINB13, SERPINB2, SERPINB3, SERPINB4, SERPINB5, SERPINB6, SERPINB7, SERPINB8, SET, SF1, SF3A1, SF3A3, SF3B1, SF3B2, SF3B3, SF3B4, SFN, SFPQ, SFXN1, SGPL1, SGSH, SH3BGRL, SH3BGRL3, SHMT2, SLC25A1, SLC25A10, SLC25A11, SLC25A13, SLC25A24, SLC25A3, SLC25A5, SLC25A6, SLC27A4, SLIRP, SLTM, SMC1A, SMPD1, SMPD3, SMU1, SND1, SNRNP200, SNRNP40, SNRNP70, SNRPA1, SNRPB, SNRPB2, SNRPD2, SNRPD3, SNRPE, SNTB2, SNW1, SNX12, SOD2, SORD, SPCS2, SPCS3, SPTAN1, SQOR, SRM, SRP54, SRPK2, SRPRA, SRPRB, SRSF1, SRSF11, SRSF2, SRSF3, SRSF5, SRSF6, SRSF7, SRSF9, SSRP1, STARD5, STAT1, STAT3, STAU1, STIP1, STK38, STOM, STRAP, STS, STT3A, SULT2B1, SUMO4, SUN2, SUPT16H, SURF4, SYNCRIP, SYNGR2, SYPL1, TAGLN2, TALDO1, TAP2, TARDBP, TBL2, TBL3, TCP1, TECR, TFAP2D, TFG, TFRC, TGM1, TGM2, TGM3, TGM5, THRAP3, TJP1, TKT, TM7SF2, TM9SF2, TM9SF3, TM9SF4, TMED10, TMED2, TMED3, TMED4, TMED9, TMEM109, TMEM214, TMEM33, TMEM40, TMEM41B, TMEM43, TMPO, TMPRSS11D, TMT1A, TNIK, TOLLIP, TOR1AIP1, TPI1, TPM3, TPM4, TPP2, TPR, TPT1, TRA2B, TRAP1, TREX2, TRIM25, TRIM28, TRIM29, TRIM33, TRIP10, TSLIG3A, TSLIG3B, TSN, TTC39B, TTLL12, TUBA1A, TUBA1C, TUBA4A, TUBA4B, TUBB, TUBB2A, TUBB3, TUBB4A, TUBB4B, TUBB6, TUFM, TUSC3, TWF1, TXNDC17, TXNL1, TYMP, U2AF2, UBA1, UBE2K, UBE2R2, UBE2V2, UCHL3, UFC1, UFD1, UFL1, UGDH, UGGT1, UGP2, UGT1A7, UMPS, UNC45A, UPF1, UPP1, UQCRC1, UQCRC2, USP14, USP39, USP5, VAMP7, VAPA, VARS1, VAT1, VCL, VCP, VDAC1, VDAC2, VIM, VPS26A, VPS35, VPS45, VPS4B, VWA5A, WDR1, WDR18, WDR77, XRCC5, XRCC6, XRN2, YARS1, YBX1, YIF1A, YME1L1, YOD1, YTHDF2, YWHAB, YWHAE, YWHAG, YWHAH, YWHAQ, YWHAZ, ZNF207
Column: 41598_2025_20703_MOESM2_ESM.xlsx-Table_S2A-Gene_symbol

Genes (338): A2ML1, ABCE1, ABHD14B, ACADVL, ACAT2, ACOX1, ACP3, ACP7, ACTR2, ACTR3, AKR1B10, ALDH2, ALDH3A1, ALDH3A2, ALDH7A1, ALDH9A1, ALDOC, ALOX12B, ANXA1, ANXA3, ANXA4, ANXA7, ANXA8L1, ANXA9, AP1B1, AP2A1, AP2M1, APEH, APRT, ARCN1, ARF4, ARG1, ARHGDIA, ARL8B, ARPC1A, ARPC1B, ARPC2, ARPC4, ARSF, ASAH1, ASPRV1, ATIC, ATP5PB, ATP6V1A, ATP6V1B2, ATP6V1E1, AZGP1, BAIAP2, BCAP31, BLMH, BZW1, CALML3, CAMK2D, CAPG, CAPN1, CAPNS2, CASP14, CBR1, CCDC47, CDC42, CDSN, CHI3L2, CHMP2A, CKAP4, CKMT1A, CLIC3, CLTB, CMPK1, CNDP2, COPB1, CPA4, CPM, CPNE1, CPNE3, CPSF7, CPT1A, CRABP2, CREG1, CRYBG1, CSDE1, CSNK1D, CSTA, CTNNA1, CTNNB1, CTSB, CTSC, CTSH, CTTN, CYB5R1, CYP1B1, DARS1, DBI, DECR1, DHCR7, DNAJB6, DNASE1L2, DNM2, DSC1, DSC3, DUSP14, ECM1, EHD1, EHD4, EIF2A, EIF4E, EMC1, EMC2, EMG1, EML2, ENDOU, EPRS1, ERO1A, ETF1, EVPL, FABP5, FARSB, FASTKD3, FKBP3, FLG, FN1, FSCN1, FUT8, GARS1, GBA1, GBP1, GDA, GDPD3, GFUS, GGCT, GLO1, GLTP, GLUL, GM2A, GOT1, GOT2, GRHPR, GSDMA, GSDMC, GSS, GSTM3, GSTO1, H1-5, H2BC18, HAL, HEXB, HIP1R, HMOX1, HNRNPLL, HPRT1, HPSE, HSD17B4, IARS1, IDE, IDH1, IDH2, IL36G, IL36RN, IST1, KEAP1, KLK10, KLK14, KLK7, KRT23, LAMP1, LAMP2, LAP3, LCN2, LGALS3, LGALS3BP, LGALS7, LGALSL, LTA4H, LYPLA1, MAPK1, MBOAT7, MDH1, ME1, MRPS27, MRPS34, MRPS7, NAGK, NAMPT, NAPA, NAPRT, NARS1, NAXE, NCCRP1, NCLN, NDRG2, NEU2, NIPSNAP1, NPEPPS, NSF, NT5C, NT5C3A, NUDT5, OTUB1, PCMTD2, PCYOX1, PDCD6IP, PDIA4, PEBP1, PEX11B, PFKFB3, PGLS, PGM2, PI4K2A, PIGS, PKM, PKP1, PKP3, PLA2G4B, PLA2G4D, PLBD1, PLCD1, PLD3, PLS3, PNP, POF1B, POR, PPL, PRCP, PREP, PRKAR2A, PRXL2A, PSMB7, PSMB8, PSMB9, PSMD7, PSMD8, PSME1, PSME2, QARS1, QDPR, RAB10, RAB11B, RAB14, RAB18, RAB1A, RAB1B, RAB21, RAB27B, RAB2A, RAB35, RAB5A, RAB5B, RAB5C, RAB6A, RAB7A, RAC1, RACK1, RALA, RAP1B, RARS1, RDH12, RER1, RHOC, RNH1, RO60, RTCB, RTRAF, S100A11, S100A7, SARS1, SBSN, SCPEP1, SDR16C5, SDR9C7, SEC61A1, SEPTIN8, SERPINA12, SERPINB1, SERPINB12, SERPINB13, SERPINB3, SERPINB4, SERPINB5, SERPINB6, SERPINB7, SERPINB8, SFXN1, SGPL1, SLC25A1, SLC25A11, SLC25A24, SLC27A4, SMPD1, SOD2, SORD, SPCS3, SRPRB, STAT1, STAT3, STOM, STS, STT3A, SULT2B1, SURF4, TALDO1, TECR, TFRC, TGM1, TGM2, TGM3, TKT, TM9SF4, TMED9, TMEM40, TOLLIP, TPT1, TREX2, TRIM25, TRIM29, TSLIG3B, TSN, TTLL12, TWF1, TXNL1, TYMP, UCHL3, UGP2, UGT1A7, UMPS, UQCRC2, USP39, USP5, VARS1, VAT1, VCL, VDAC1, VDAC2, VPS35, VPS45, VPS4B, VWA5A, WDR1, YARS1, YOD1
Column: 41598_2025_20703_MOESM3_ESM.xlsx-Table_S3A-Gene_symbol

Paper: PMC12540739
